Paper: PMC12729993
Source: Rummagene, which extracts columns of genes from supplementary tables. Genes are given as human symbols even where the study used another organism, and not in the table's order.

Column: biology-14-01653.nxml-Table_1-Gene
Genes (8): CASP1, DDIT3, EIF2AK3, GAPDH, GSDMD, NLRP3, STING1, TXNIP
